Gene lists read by software from the paper's tables and supplementary files (Rummagene). Names were converted to human gene symbols, whatever the organism studied; row order is not kept.

Genes (1220): PSMG4, SH3YL1, WDR93, CAP1, ADCK1, ZFAND2A, IVD, BCL7C, RCHY1, RBM25, ACP6, SPATA33, DTWD1, IFT38, SELPLG, FAM221A, TMED10, ZUP1, RPL28, BABAM1, MGST2, RETREG2, POU5F1, SLC2A8, HAP1, MS4A7, INPP4A, ERLEC1, TPCN2, ZNF286A, ZNF98, PAPSS1, NT5DC2, HIC1, RPS20, DDX39B, ERC1, NAAA, CCDC74A, THEM4, ATOSA, NDUFAF6, FAAP20, SCAPER, MNMIP1, NBPF20, EPDR1, FBLIM1, CLDN15, LYPLAL1, ZNF589, ZNF283, NENF, CD55, ECI2, ZNF180, TAF1C, COX14, GGTA1, AK9, RESF1, ARPC2, ARVCF, ZNF713, ELOVL5, ANXA11, TSEN54, CIRSR, OXA1L, STOX1, MRPS18C, TBL1XR1, ENOSF1, ACO1, DLG5, FAM149A, ZNF121, HP, BLOC1S5, GOLGA8B, ZNF419, THEMIS2, SLC25A26, LEPR, MZT2A, ZNF585B, AIRIM, MYO5B, FOXRED2, PLD2, GATC, DNAAF19, SPON2, RNF167, FKBP7, MLKL, IFITM2, BLTP3A, PREPL, U2AF1, KATNAL2, SQSTM1, FBXO42, CLYBL, PACRGL, FAH, LIPT2, CD151, PIGC, ALG8, ZNF639, MLH3, DMKN, ZNF304, GBP4, LTA4H, CD46, ZNF587, WDR4, C4A, INPP1, ZNF211, SCRN3, ABCF3, PCM1, SMAD5, SMURF2, MTCL1, EIF3H, JMJD7-PLA2G4B, EFHB, SNX16, ERVK3-1, COX16, BRI3, ZNF107, PILRB, CC2D2A, GCAT, ARHGEF5, ADAM28, CPZ, FZD6, CETP, ZNF568, PTK2, RPS26, TPGS2, RSPRY1, ZNF429, CPED1, ZNF665, IRF3, XRRA1, M6PR, ATP5MJ, COL1A1, SLC25A51, DNAH7, PRXL2A, SRA1, TBC1D3L, ABCC4, LY6K, NME7, CRELD2, TLCD3A, ACADM, SPG7, BTN3A1, DPP4, UCP2, OAS1, AEN, MRPL55, RSRP1, AIMP2, ST6GALNAC1, ALDH3A2, C1orf54, MRPS7, GCFC2, ALPK1, SNX19, SLC67A1, NBPF1, NDUFV3, ZNF567, TMEM222, PCYT1A, DDX51, RPL10A, CALHM6, SLC39A1, KANSL1, C7orf25, MX1, USP14, IGHMBP2, PTDSS2, HEMK2, PLEKHM1, RPH3AL, POMZP3, LYPLA2, CFAP410, STX18, ANO1, TMEM216, METAP1, SCO1, ME2, ZXDC, C2CD3, GTF2H2, RPL9, ATP5MK, ZNF626, DAD1, CYB5A, KANK2, KRT8, SEC61G, RNF185, ZNG1A, CNIH1, DEMA1, REX1BD, VLDLR, IL1R1, HLA-DRA, MTG2, ZNF558, UROS, SPSB2, NIPA2, ELMOD2, ZNF410, SMUG1, DDX11, LST1, MMAB, L3MBTL2, RAB27A, C6orf141, GREB1, SRP9, IFI16, DCTN6, IFI44, MIOS, BBS2, DYRK4, CYTH2, RPL22L1, PNPLA8, EBNA1BP2, OPA1, DEF8, CCDC66, TMEM263, PPIE, NOP16, HPS1, SNX8, OSGEP, CPNE3, LACC1, LRRC37A2, PGAP6, ITGAV, HYDIN, DECR2, RAB5C, IGF2R, ARL14EP, IGFLR1, MRPL11, COX7A1, LIMD1, RMDN1, CARD8, NFKB1, LRRC37A, TATDN3, CAPS2, ZNF559, INO80B, PPA2, RIN2, ORAI1, PRMT7, SPTLC3, SNRNP35, TTC32, ASAH1, WDR55, BZW1, PLCB4, YBEY, EEF1A1, SLC3A2, ZNF514, YY1AP1, RXRB, ZNF33B, MOV10L1, KAT14, HLA-B, PKD1L2, CALU, HEBP1, FDFT1, RNF213, DYNC1I2, DELE1, ZDHHC4, APOL4, ZDHHC6, SLC2A9, COL15A1, U2AF1L4, AP5Z1, UCHL3, TPD52L1, MRI1, RMDN2, ABCB9, VSIG10, CPLANE1, TXNRD1, FBXW8, MYO5A, TMEM132A, MIPOL1, MROH8, COPG2, NUDT7, FKBP11, CEACAM21, CANT1, CNOT1, KLHL5, NBPF10, ARMC7, NEK3, MTMR10, TMEM258, TAPBP, DENND1B, CIMIP2B, TTC23, TTC38, THOC5, FRS2, PSEN2, DPH3, IPO4, SCLT1, RPS21, SCRN2, ORAI2, RPGRIP1L, DGKE, METTL13, ODF2L, ZNF544, ELOVL7, MRPS34, COX6A1, RIGI, GPN1, ATPAF2, DGCR6, MITD1, RUBCNL, ANKRD12, SDR39U1, ZNF691, INPP4B, PSMB5, C7orf78, MTHFSD, BRD2, PPIL2, ZNF75A, TAP1, CFL1, RAD54L2, TMPRSS4, ANKRD36, TTC12, SNAP29, RPF2, TIMM13, PDGFRA, MOCS2, SCARB2, SRP14, KHDC1, DHRS12, AP2A2, ECT2L, RPL8, TCEA3, TXNDC15, SKIC2, FNDC4, SIDT2, HIP1R, YWHAB, GTF2H4, SLC9D1, LYRM4, ZSCAN18, PPIG, RGPD8, CDH13, ENDOV, KBTBD4, RPP25L, ARHGAP8, GHR, TMEM220, ZNF738, HLA-DMA, ZNF214, TSHZ3, WASF3, RSPH4A, MRE11, OBSL1, NMRAL1, CCHCR1, ATP5IF1, COX10, ZNF382, CENPN, PEAK1, FAM32A, GFM1, NOD1, ACBD5, CEP70, ITGB2, HAPLN3, CFAP157, PLGLB1, ERP27, RFT1, C17orf75, RWDD3, MRPL40, IFI44L, CTBP2, ZNF701, RNF130, TES, SRGAP3, SLX1B, CRTAP, BAG6, ZNF221, NME2, ANKRD26, HAGH, ZNF268, SRGAP2C, EPB41L4A, GLTP, BOD1L1, CRAT, SSR1, ST7L, RPL14, TPRKB, YIPF5, ZNF141, KDELR2, ZSCAN26, NOB1, FXN, UMPS, SMIM19, NUDT14, PRKAG1, TAF13, PMF1, WDR11, ZNF737, TYW1, ICOSLG, CTSZ, IRAK1BP1, RUFY1, NCOA4, TRABD, CEP57, HACL2, COG8, DPY19L2, HLA-DQA1, COMMD5, MMS19, TRPM4, TMEM51, LRRFIP2, PHC3, RAB40B, ORMDL1, MICB, NOTCH2NLA, ARPC1B, ULK3, POLR2I, CYP4V2, RPL30, NDUFB1, MYOM2, SURF6, HEATR6, SMPD1, EXOSC9, ATXN3, HSP90B1, DYRK3, LINS1, TMC5, INVS, COA8, RPN1, SLC35E2B, IP6K2, LSM6, LGMN, AURKA, MARCHF8, TRAPPC6A, HS1BP3, DDX60L, SENP7, PTPA, ERAP1, MUC1, CCDC90B, CALML4, GBP3, RPS28, KCTD7, SCAMP3, RNF181, LARS1, SMARCE1, SERF1A, MTPAP, CCDC57, MPHOSPH9, SDCBP2, TPST2, ZNF765, NUP88, LGALS1, PER3, ZNF155, IFI27L1, MICA, LGALS9, PYGL, DAPK2, TOMM7, TM9SF3, ADA2, VARS2, NAA38, WDSUB1, SPAG16, TMBIM4, COPS3, A4GALT, PYROXD2, TMED4, ZNF391, ZNF761, CDC123, APOL2, FAM228B, FAIM, ITPA, HLA-C, CEP192, GATD3, FDPS, ATP6V0E2, CEBPZOS, DNAJC15, BEND7, TMEM59, RAD51C, ODAD1, SNX21, ZBTB1, STPG1, CAV2, BANF1, HDHD3, METTL21A, RABEP1, SPART, RPL31, HIKESHI, UBASH3A, ZSWIM7, KBTBD3, NUDT2, XRCC1, CANX, LSM7, ARL6IP4, ZNF680, TOR3A, RPS14, RPLP0, RGL3, MLST8, CDC7, PDCD2, MRPS21, FTO, SLC39A13, NPIPB2, HSPA2, APIP, SGSM3, ANTKMT, OSCP1, CES1, TBC1D31, TMEM128, RAD51B, CNPY2, ZDHHC2, PIMREG, DZANK1, INTS7, DUSP18, MR1, PCGF3, GDA, ATP5MC2, MRPL42, AURKAIP1, RBM23, PEX6, SPATA20, WIPI2, ADAM15, CFAP97, RBCK1, ZDHHC16, CSE1L, ZSCAN21, C15orf40, TVP23C-CDRT4, KIF13A, RSU1, PGCKA1, ZC3H18, MRPL52, CCDC32, TAPBPL, SLC30A6, ERGIC3, MEAK7, PLA2G4B, C4orf36, PFKL, RAI1, EIF3C, GPANK1, PIGQ, ATP5MC1, WARS1, NBPF3, NDUFAF1, RNF145, LSM14A, SPINK5, HLA-F, GRAMD2B, CFAP44, ACSL3, B4GALT4, CPNE1, NARS2, EXTL2, ZFTRAF1, ZNF30, SFXN2, ATG10, CHURC1, ZNF468, SAT2, TLR1, NUP50, NAE1, SCO2, GCNT1, ASB6, HERPUD2, COA1, COCH, RFNG, ZNF555, KLHDC4, SMIM20, DRAM2, RBL2, TMEM176B, PHLDB3, NHERF2, TAP2, GOLGA8A, IRAG1, TMBIM6, ITGB1, DDAH2, TCF19, EIF2A, SFXN4, NUP107, SELENOF, RNH1, CEP250, RNF8, H3C6, ZNF528, MLF1, ZNF565, LCMT1, MORN1, NDUFS5, ZNHIT3, ZNF506, RAB2A, ZNF814, MRPL37, CROCC, DUS3L, GOSR2, TIAM1, CD163L1, MUC20, IFI27, NPIPA9, HMGCL, ARHGEF3, ARPC5L, DNALI1, FYCO1, GUF1, PARP9, FIGNL1, GEM, ZNF614, RPL18, RPL37, CCNB1IP1, BST1, B2M, PRELID2, TMEM129, RPS2, STYXL1, KRABD5, OPTN, AKAP13, BTN2A2, MTHFR, ERAP2, C14orf119, COL6A1, PAM, IL17RA, CASP3, MAN2C1, MACROD2, SLF1, GPR161, C1orf174, DGLUCY, TMEM80, TASP1, CCDC163, BIVM, DCUN1D4, FLYWCH1, GYG1, TRAP1, FTCDNL1, MTFP1, METTL2B, MXRA7, LRIG2, TRIM27, ZBTB38, CCDC17, NMRK1, ZNF85, HBP1, SETD9, EIF2AK4, RSL1D1, APTX, GAS2L1, ZBTB20, TJP2, ZBED8, TRIM26, NFE2L1, ZNF623, DHRS7, MRPL19, MANBA, SRM, TMPRSS13, ELP2, IL17RC, EFHC1, KRT23, CD2BP2, ADAMTS16, GTF3C2, NADSYN1, TUBA1C, PWP2, PPWD1, TRAM1, DIS3L, POLR1H, DBNL, VPS13A, KDELR3, KLHL24, CCDC125, HOMER2, TRIM13, STAMBP, CCDC82, GPX8, TCTN2, IRF5, PSMD5, ATP6V0A2, GAA, ZNF773, WARS2, XPNPEP3, CDKAL1, WDR86, THUMPD3, MIF, RPS9, JAGN1, ERICH1, SLC41A3, TRIM4, SYPL1, SLU7, PRKRIP1, PPIL3, JUP, ALG11, SLC25A23, WASHC3, TMTC4, MYO15B, LYRM2, SIPA1L2, MT1G, PAEP, RPP40, THNSL2, HLA-DQB1, ZNF354B, GOLGA8N, FBXO7, MGAT1, DPP7, NPHP3, NT5C3B, EIF6, NSUN4, TNIP2, POLR3G, SRR, ASCC3, ARSA, RBIS, RPL13, WDPCP, XRCC4, ASAH2B, ANKRD36B, EXOC3, PTGR2, WSB1, NME6, VGLL3, TRPC4AP, PDIK1L, EFCAB11, NPIPA1, ARL16, SDCCAG8, TRPT1, TRAPPC10, SERGEF, MFAP2, TMEM106B, EMC2, SMIM7, POLR2D, ZNF266, CCT3, MPZL3, NEIL2, EFCAB13, DMAC2, ACOX3, RORA, CNN2, CDK10, AFF4, OGFOD3, UBAP2, TMEM119, CEP78, SPAG7, NBPF26, RGS14, ARPIN, MRPL27, TRPV1, STAU1, ACTA2, PREP, SCHIP1, MASTL, SLC9B1, ZNF772, MAST2, CR1, RPE, CCDC40, EDEM3, P2RY14, TSEN34, PSMD13, ABHD12, MYL12B, TBCK, MRPL21, MTAP, MSH3, GNS, KANSL2, RPL21, STEAP3, SLC35B3, SUMF1, COLEC12, SLC44A3, AHNAK2, INIP, BLZF1, SCAND1, RARS2, NDUFAF4, PXYLP1, GSDMD, ZNF493, CUEDC1, LAMC1, DIDO1, ABCA10, C10orf143, POLD2, KIZ, RPL12, COMMD2, HLA-E, C11orf24, PPFIBP1, ZNF708, AAMDC, PRH1, TRPS1, MAP1LC3A, NUTM2D, TAMM41, RIC8A, SPEF2, STARD3NL, CHRNE, C1orf50, RNF43, LRRC27, MMP2, NCALD, RPL41, XAF1, ARFGAP3, FAM120AOS, COA7, TMEM18, TVP23C, JAML, GSS, MRPL51, MX2, SHMT1, FCGR2A, CYP3A5, SERPINF1, DYNC2I1, CCZ1B, ICA1L, CEP20, NDUFA6, PARP2, STING1, NDUFAF8, GPBP1, UVSSA, SIRAL2, L3HYPDH, PSPH, HLA-DPA1, MARCHF10, PDCD6IP, FASTK, TMEM230, NDUFS8, ACTR8, THOC7, UNC50, METTL3, TP53I13, SRD5A3, ADCY1, LYRM9, CAMLG, SLC3A1, ZNF79, ERV3-1, ARL17B, NOSTRIN, KLK8, TNFAIP2, FADS2, SERPINB1, AASDH, UBC, FAM107B, ACSL5, IFT74, PODN, SNAP47, ITGAL, TMEM107, OS9, MIX23, ZFYVE19, FAT3, PPP1R16A, ICAM3, SLFN12, CTSB, WASHC2C, SSPN, NSUN2, PHYHD1, SAMD9L, CTU2, TRMT9B, ZNF714, KL, GRAMD1A, HES4, RPSA, CCT5, CBS, ULK4, FARP1, ASRGL1, MAEA, ZNF880, WDR81, HELQ, FLCN, CBLN1, ZNF124, ZP3, CLHC1, NAXE, TMEM50A, AP3S2, UBE3B, ATP5PF, LPP, STAP2, GPX1, SPATS2L, HLA-A, ZNF100, MRPL35, MCM8, HINT1, PRKCD, KRI1, WDR73, EMC9, DDR1, MOGS, TSFM, ACTG1, ETFA, PIGP, INTS1, CHLSN, CC2D1B, DHX36, SLC35B4, MRM2, SUMO3, NQO2, PARP14, KNOP1, CPSF1, RPS23, ELP3, NBPF12, NPRL3, NPC1, DHX38, GOLPH3L, ALKBH3, HPGD, STXBP4, KPNA4, NRSN2, P4HB, TUBGCP5, CHMP1A, PIGV, ZNF627, GTF3A, ELP5, FAM120B, TXNDC17, NCAPD3, SMCO4, STMP1, CFAP144, ABHD11, GTF2IRD2, B3GAT3, CDC42, LRRC23, HAUS4, PRELID3B, TRIM2, GSKIP, MRPL43, CD33, EFNA1, MAPKBP1, ZNF749, CDH5, TSPAN10, RDH13, APC, SEC22C, PAOX, HLA-DPB1, ZNF320, PCNX4, ZNF620, ZNF718, WDR90, PTGR1, CISD2, UGGT2, P3H3, ZNF91, PDCD6, SPTB, ZNF83, PI4KA, MRPL10, BCR, ACYP2, MED8, TOPBP1, SRGAP2B, FKTN, PSMB9, TAGLN, POLI, MRS2, NUDT17, LGALS8, BTN3A2, TOR1AIP1, RPL17, ZFP69, UFSP2, KLC1, ETFRF1, NDUFC1
Column: mmc11.xlsx-Sheet1-Table_S10_sQTLs_in_endometrium_using_THISTLE_fdr_0_05_related_to_Figure_5_and_STAR_Method

Genes (1224): RNF167, P3H3, KANK2, PAPSS1, MIF, ASCC3, ARHGEF5, NUDT14, ZNF737, SRR, AIRIM, MMP2, HLA-DPA1, P2RY14, OSCP1, ABCB9, SYPL1, BBS2, OAS1, FTO, ACADM, ASAH2B, KLK8, ZNF626, YBEY, FAIM, RIN2, FCGR2C, RPL17, GPN1, HIC1, MRS2, ERAP2, RPL18, GGTA1, RPN1, TRPV1, NAAA, PLGLB1, SLC2A9, DGKE, ANO1, SLC2A8, SETD9, CNIH1, RAD51C, RESF1, GOLGA8A, MFAP2, ME2, TBC1D31, ZNF555, GAA, RIC8A, LAMC1, UVSSA, MUC20, PRELID3B, PFKL, BTN2A2, HPS1, NME2, PHC3, NDUFC1, FARP1, TTC32, POLR3G, INTS7, CYP3A5, EMC9, RPL21, METAP1, NDUFS8, SEC61G, EFCAB11, DYRK4, ZNF429, CDH13, APOL4, MAPKBP1, RAB40B, CNPY2, KLHL24, TMBIM6, ZNF528, ERLEC1, TJP2, PILRB, TXNRD1, JAML, SLC44A3, PIGC, IFT38, ZNF121, HLA-DMA, TSPAN10, SENP7, DHX36, GFM1, LY6K, COL15A1, LRIG2, TM9SF3, PAXX, FAM120AOS, ZNF589, TMEM220, MTMR10, ZNF568, AAMDC, CLDN15, RPE, ARPC1B, BST1, A4GALT, HBP1, CALHM6, ANKRD36B, ZNF382, APIP, ETFA, LGALS9, HDHD3, FYCO1, B2M, CEP57, ZNG1A, FBXW8, MTFP1, METTL2B, MRPS7, TMEM50A, KAT14, TPD52L1, COPG2, TCF19, EBNA1BP2, RNH1, KRABD5, ARPC5L, CFAP144, GYG1, AASDH, MRPS34, RUBCNL, NUDT2, PTGR2, CISD2, WDR93, CUEDC1, FTCDNL1, MYOM2, ASB6, RPL14, ABCF3, ANKRD36, HIP1R, POLI, RPL28, FBXO7, C7orf25, PSMB9, U2AF1L4, TRAPPC6A, FRS2, TOR1AIP1, PLA2G4B, TRIM13, GNS, TSEN54, EFHC1, ATP5IF1, DMAC2, TMED10, UBASH3A, CFAP157, SERGEF, C11orf24, ZBTB1, ZDHHC2, GLTP, ORAI2, SERPINB1, ACOX3, PKD1L2, AEN, ZNF738, HERPUD2, POLR2I, ACO1, MPHOSPH9, KIF13A, ANTKMT, SMUG1, ZNF254, CPED1, GRAMD2B, SPATS2L, FKTN, ZNF623, ZNF558, MIPOL1, ZNF713, HLA-DPB1, MIOS, SMURF2, SGSM3, HACL2, SLF1, ZNF320, BIVM, AP3S2, KANSL2, KATNAL2, PXYLP1, FDFT1, DPH3, INTS1, YWHAB, ADAMTS16, CES1, METTL13, CD33, OS9, CCDC17, KRT23, PDCD6IP, ENOSF1, MX1, RARS2, UBC, CANT1, NAE1, ASAH1, CD2BP2, BOD1L1, KNOP1, LIPT2, IFI44L, PIGV, SCRN2, WDR11, MTHFSD, NUDT7, ELP3, SLC3A2, TMEM216, PSMD13, DDAH2, LYPLAL1, NUP50, EIF3C, RSL1D1, KLHDC4, PRELID2, CARD8, ERGIC3, DNALI1, SLC67A1, EFNA1, HINT1, MOV10L1, RFT1, PPIL3, AIMP2, PREP, EFCAB13, CTU2, ZNF559, POLD2, CETP, ZNF283, C1orf54, GATC, CSE1L, NCOA4, ZDHHC6, FLYWCH1, MYO15B, ZNF585B, INPP1, PAEP, ZDHHC4, TLR1, TPCN2, ZNHIT3, TMEM106B, TIAM1, TPGS2, MRPL11, FXN, SQSTM1, ITGAL, RPL41, TPRKB, TMC5, MZT2A, ARL6IP4, ARSA, TBC1D3L, LTA4H, NUDT17, RNF8, GTF3A, KDELR2, TMED4, SSR1, DNAJC15, NEK3, ABHD11, ZSWIM7, TRMT9B, STYXL1, CHRNE, LYRM4, APTX, STAP2, TSFM, EEF1A1, ZNF565, LRRFIP2, TMTC4, CTSB, DDX60L, CPNE1, TOR3A, DPP7, ABHD12, THEM4, PRH1, COA8, DENND1B, KRT8, NFE2L1, FAM149A, RNF43, ZNF391, TMPRSS13, ZNF468, SPAG16, RNF185, SDR39U1, NPIPB2, CEP20, TRIM26, TXNDC15, NPHP3, INPP4A, ERC1, USP14, PIGQ, RBM23, BRI3, PPFIBP1, SIDT2, ANKRD26, BCL7C, EIF2AK4, HIKESHI, NBPF26, ZNF691, BZW1, BTN3A2, BLZF1, FAT3, NCALD, ZNF304, ZNF567, COL6A1, ERVK3-1, IVD, VLDLR, RIGI, HS1BP3, FBLIM1, ZFYVE19, SOD2, IL1R1, ELOVL7, RPSA, IRF3, ZSCAN18, UMPS, NUTM2D, IL17RA, DPP4, CBLN1, NME7, WDR90, SNX16, GCFC2, PARP14, RAB2A, LSM14A, SLX1B, CROCC, ECI2, GBP3, KRI1, KLHL5, NOSTRIN, DUSP18, THOC5, HAPLN3, RPL8, RPS2, COX14, NMRAL1, WDR81, SPEF2, OPA1, PGAP6, ZNF75A, TMEM128, SFXN2, C4orf36, COX6A1, DMKN, WDPCP, NSUN2, STARD3NL, KANSL1, PDCD2, MGST2, WDR4, LRRC27, RBL2, MRPL55, ZNF180, CAMLG, MICA, TMEM119, C2CD3, RSU1, NBPF12, HP, ACBD5, ZNF680, SFXN4, LRRC37A2, HLA-DQB1, TVP23C-CDRT4, FKBP7, NARS2, DNAH7, GPX1, OPTN, MICB, MAN2C1, WDSUB1, STEAP3, MIX23, DHRS7, ULK3, SRA1, KBTBD3, ARFGAP3, MARCHF10, TMEM59, NPC1, TLCD3A, DCTN6, HLA-DRA, CDC42, LEPR, ALG11, ELP5, RPS14, ZBED8, EPB41L4A, MMAB, KCTD7, SCO2, HSP90B1, RAB27A, RPL37, KLC1, PCM1, OXA1L, CCDC66, SCLT1, STPG1, WDR55, TSEN34, ERAP1, VARS2, MUC1, M6PR, BTN3A1, TCEA3, RGL3, RPL31, SNX8, INO80B, PMF1, HAUS4, COL1A1, NEIL2, GPX8, PGCKA1, MCM8, PCYT1A, HAP1, NCAPD3, NMRK1, ZNF98, LINS1, AKAP13, COMMD2, NUP88, ZSCAN21, CALU, HAGH, DAPK2, ALKBH3, GOSR2, DDX11, PRXL2A, PDIK1L, HLA-DQA1, PARP2, ADCK1, EXTL2, ZNF765, RNF145, TNIP2, CAV2, TRIM4, NPIPA1, GPBP1, GATD3, CIMIP2B, PIMREG, MTCL1, BLTP3A, HYDIN, MLST8, ELMOD2, OBSL1, AURKAIP1, WASHC2C, RGS14, VPS13A, DIDO1, ZFTRAF1, TRABD, DGLUCY, CLYBL, CCDC40, COX16, MLF1, UCP2, KIZ, GOLPH3L, AHNAK2, SHMT1, SDCBP2, TYW1, CRTAP, COX10, MAEA, MRPL42, MTHFR, CPLANE1, MS4A7, GUF1, PWP2, ITGB1, DTWD1, ZNF266, MRPL35, SCRN3, PTGR1, ICA1L, ZNF773, FOXRED2, BLOC1S5, RPP40, TRAP1, ATXN3, TMEM222, HLA-B, TRAPPC10, CCDC57, TMEM129, ZNF493, C1orf50, AURKA, SCHIP1, ZNF701, RBCK1, ZNF221, ZNF91, ERICH1, HLA-F, SPATA33, SPINK5, ATP6V0E2, PHLDB3, HEATR6, NQO2, GPANK1, WARS2, CDKAL1, CAPS2, CAST, BEND7, TAP1, PYROXD2, IL17RC, PTPA, RUFY1, SCAPER, CNOT1, RPF2, SLC39A1, SRD5A3, MAP1LC3A, NDUFB1, MRPL51, PLD2, STING1, ATP5MC2, FAM228B, SLC25A23, ARPIN, CD151, C6orf141, NDUFA6, GHR, SRGAP2B, DDX51, GBP4, NHERF2, ZNF214, LPP, HOMER2, STMP1, BABAM1, AFF4, FNDC4, ZNF83, GAS2L1, DEF8, TSHZ3, MANBA, UNC50, NDUFV3, ZNF155, NFKB1, C14orf119, CEACAM21, POU5F1, LGALS1, WARS1, GSS, SERPINF1, ZNF627, IFT74, CR1, TAGLN, ZNF286A, NBPF20, ELOVL5, STAU1, SCO1, FAM120B, PEX6, SLC35B4, MGAT1, MRPL52, DELE1, SPART, POLR1H, IFI16, RBIS, TMPRSS4, NBPF10, ITGB2, SCAMP3, CCHCR1, C10orf143, ACSL5, ZFP69, FBXO42, SLC35E2B, HLA-E, L3MBTL2, DAD1, ZNF79, FAM221A, TRPT1, LARS1, PSEN2, ZNF639, CD163L1, CLHC1, ERP27, ICAM3, ZDHHC16, MRI1, ZNF718, RPH3AL, DRAM2, OGFOD3, MASTL, PPWD1, MTPAP, LSM7, MX2, FLCN, TAF13, MYL12B, CENPN, TMEM176B, SRGAP3, SPTLC3, ARHGAP8, TTC12, CCT5, HLA-C, SNAP29, CFAP410, CPZ, PAOX, COA7, RPLP0, IP6K2, TBL1XR1, SLU7, GCAT, RPS26, SIPA1L2, TVP23C, SCARB2, PER3, DHX38, SH3YL1, HELQ, CYB5A, ZUP1, STXBP4, ZNF124, SAMD9L, LSM6, IFITM2, CDC123, LIMD1, FKBP11, RPS21, CCDC125, IRAK1BP1, ALDH3A2, RABEP1, ENDOV, PSMD5, SAT2, ZNF514, ASRGL1, OSGEP, CFAP44, WASHC3, C1orf174, ZNF85, JAGN1, IFI27L1, FZD6, LYRM9, IRF5, CFL1, H3C6, PCGF3, CCDC82, TAF1C, CC2D1B, C15orf40, CASP3, DYNC2I1, COPS3, SRGAP2C, ARL17B, ZNF107, CNN2, ALPK1, RPS28, MARCHF8, PDCD6, TAPBP, PODN, ACYP2, TTC38, ULK4, DEMA1, PPP1R16A, ZFAND2A, STOX1, ACTR8, LYRM2, APOL2, TOPBP1, PTDSS2, KHDC1, VSIG10, MRPL27, IRAG1, SLC3A1, FADS2, NSUN4, TXNDC17, BANF1, ODAD1, CFAP97, ATP5MJ, ACP6, ZNF419, CCT3, SKIC2, ITPA, NBPF3, SLFN12, ETFRF1, HLA-A, TTC23, ADAM15, UFSP2, GSKIP, FAAP20, ARVCF, UGGT2, SELENOF, IGF2R, SEC22C, PPIG, NDUFS5, C4A, KL, AP5Z1, TMBIM4, TMEM132A, BCR, EPDR1, BRD2, SRP9, MITD1, RPS23, TRIM2, TRPS1, AP2A2, ORAI1, THOC7, TRPC4AP, TATDN3, RAD51B, ZNF614, METTL3, MRPL43, CEBPZOS, NPRL3, RAI1, CEP78, SLC41A3, YIPF5, CDK10, SRP14, ICOSLG, B4GALT4, RPL12, JUP, PLCB4, WSB1, APC, TMEM107, ARHGEF3, ZNF141, ITGAV, DNAAF19, EXOSC9, RPL22L1, WDR86, PLEKHM1, ZNF100, POMZP3, ATP5PF, CBS, LYPLA2, DUS3L, TMEM18, UBAP2, GEM, COCH, CCDC32, PPA2, RPL30, PACRGL, ATPAF2, L3HYPDH, DYNC1I2, NOD1, CEP70, PEAK1, MOCS2, ACSL3, MRPL10, CDH5, SMCO4, MYO5A, ERV3-1, MACROD2, CD46, TUBA1C, COG8, ZBTB20, TNFAIP2, SNX19, GPR161, CYP4V2, WDR73, CHLSN, CCDC90B, MROH8, ADAM28, FASTK, NT5DC2, INIP, PRKRIP1, TMEM258, FAM107B, ACTA2, PTK2, EIF2A, PREPL, SUMO3, MNMIP1, ABCA10, NDUFAF8, MAST2, PDGFRA, SLC30A6, FCGR2A, PIGP, DPY19L2, MR1, RPL9, DECR2, WIPI2, MT1G, YY1AP1, EMC2, CTBP2, CCZ1B, TAPBPL, DGCR6, TCTN2, TBCK, GRAMD1A, C17orf75, RPP25L, COX7A1, GCNT1, RPS9, ZXDC, TMEM80, ARL16, ANKRD12, NUP107, ARL14EP, TAP2, THNSL2, PRMT7, SMIM7, TOMM7, CEP192, RXRB, ATP6V0A2, TAMM41, REX1BD, GTF3C2, DLG5, HEBP1, HMGCL, GOLGA8B, FDPS, RDH13, ZNF268, CRELD2, SNX21, SMPD1, FAM32A, MTAP, PSMG4, TBC1D7, MXRA7, XRCC4, MRPL21, ZNF880, MMS19, PNPLA8, EXOC3, PYGL, RPGRIP1L, SMIM19, PARP9, SPAG7, CAP1, THEMIS2, EFHB, ALG8, ATP5MC1, CALML4, ZNF772, TMEM51, TMEM263, PSPH, ZNF749, ZNF410, RETREG2, RPL10A, TRAM1, ARMC7, EIF6, ZNF506, SMAD5, TRPM4, DHRS12, ATOSA, SLC9D1, TP53I13, RPS20, GDA, HES4, MLH3, CCDC163, ZNF354B, SELPLG, PRKCD, RMDN1, SPG7, CTSZ, RWDD3, POLR2D, MPZL3, CDC7, ELP2, MSH3, LRRC37A, UBE3B, DZANK1, SMIM20, CPNE3, RCHY1, SPON2, DCUN1D4, AK9, DIS3L, SLC39A13, ATP5MK, KPNA4, CC2D2A, NOTCH2NLA, XPNPEP3, DDR1, ZNF665, NAA38, EIF3H, SMARCE1, COA1, ARPC2, ORMDL1, NDUFAF4, RORA, SLC9B1, NDUFAF6, XRCC1, TES, LRRC23, KDELR3, GSDMD, P4HB, RAD54L2, GTF2H4, SRM, MYO5B, RNF181, MRPS21, SNAP47, RSPRY1, ZNF620, RSPH4A, SIRAL2, HSPA2, TASP1, IGFLR1, DDX39B, EDEM3, ZNF761, CD55, SNRNP35, XRRA1, RNF130, TIMM13, BAG6, NPIPA9, LCMT1, CHMP1A, STX18, COLEC12, SLC35B3, NDUFAF1, UROS, HEMK2, RBM25, SCAND1, ZC3H18, CEP250, LGMN, MTG2, ZSCAN26, ACTG1, PCNX4, ADA2, ZBTB38, MRE11, MRPL40, RFNG, B3GAT3, VGLL3, NENF, NIPA2, ANXA11, NT5C3B, RPL13, GTF2IRD2, ST6GALNAC1, FAH, SPTB, ZNF587, PAM, JMJD7-PLA2G4B, RMDN2, PPIL2, THUMPD3, XAF1, NOP16, MOGS, MEAK7, TUBGCP5, ODF2L, PPIE, MED8, ZNF211, SLC25A26, CANX, COMMD5, SUMF1, FIGNL1, TMEM230, CHURC1, MLKL, CRAT, ST7L, ZNF814, ZNF30, NRSN2, PSMB5, MRPS18C, NAXE, DBNL, ZNF714, NBPF1, ADCY1, SERF1A, MRPL19, ATG10, CPSF1, GTF2H2, MRPL37, RAB5C, SDCCAG8, KBTBD4, IPO4, LST1, MORN1, SPSB2, RGPD8, U2AF1, PI4KA, TPST2, GREB1, ECT2L, NME6, STAMBP, CCNB1IP1, SLC25A51, INVS, MRM2, SSPN, SURF6, METTL21A, ZNF708, CCDC74A, NOB1, ZNF544, LACC1, NADSYN1, ZNF33B, RSRP1, WASF3, IGHMBP2, HPGD, DYRK3, GOLGA8N, CYTH2, INPP4B, TRIM27, IFI27, ABCC4, PRKAG1, PHYHD1, LGALS8, IFI44, ZP3, RNF213, UCHL3, SPATA20
Column: mmc11.xlsx-Sheet1-Unnamed_3

Genes (18): SRP14, MANBA, MARCHF2, NTAQ1, NMRAL1, ARL14EP, CCHCR1, GREB1, LTBP4, WASHC3, UGGT2, SLC9B1, CDC42, RSU1, NOL10, DNAJC24, GPX1, ORC4
Column: mmc12.xlsx-Sheet1-Unnamed_2

Paper: PMC12359188 (part 6 of 6)
